Paper: PMC8593465
Gene lists read by software from the paper's tables and supplementary files (Rummagene). Names were converted to human gene symbols, whatever the organism studied; row order is not kept.

Column: Table_3.DOCX-0-Nearby_Gene
Caption: as “possibly damaging” with features of an exonic splicing enhancer or exonic splicing silencer (**Supplementary Table 3**)  Results of SNPinfo predictions for the proxies of genetic variants rs11178860 and rs10920362  Click here for additional data file
Genes (5): LGR5, ZFC3H1, THAP2, FAABTP, LGR6
